Gene lists read by software from the paper's tables and supplementary files (Rummagene). Names were converted to human gene symbols, whatever the organism studied; row order is not kept.

Genes (2306): DNTTIP1, ZBTB46, ATP5MJ, SETD9, COPB1, MTA2, C22orf42, H1-0, CDK10, ABHD2, MAST4, CRAT, LAMC1, MMUT, CYRIB, REST, LTA4H, RBM47, NXPE3, ZNF708, CDKN2B, TMEM64, SRP54, CALM1, SPOUT1, TIRAP, ZFAND2A, SNAP29, UBE2G2, MAP1S, SH3BP5, KCNJ2, WDR12, LACTB, SARAF, HERPUD2, SLC68A1, CYLD, PLAAT3, ATP6V1B2, USPL1, USP53, TMEM170A, PELI1, PYGB, PEX6, MLF1, LRP12, TLR1, ABHD17C, PPP1R3B, BID, MLC1, CARD19, DERL1, ZNF605, GLUL, ANXA6, FAM107B, LAMB3, ACTN1, METTL9, STK10, CTSO, UROD, PHLPP2, TTLL4, RFWD3, HLA-C, KLHL8, SNX16, TUFM, IL6, HNRNPA2B1, DENND5B, ETHE1, SDCCAG8, FHL3, CHST2, TNFRSF21, UBTD2, ZNF333, CD37, ST3GAL5, CAVIN3, CSGALNACT1, FAM43A, BABAM1, RPL7L1, EPC1, TNFRSF10B, CAND1, ASRGL1, PRDM2, ASAP1, LRPAP1, UBA5, MKNK1, MYOM2, ZNF502, LSP1, PLIN3, FASTKD1, NIPAL4, ZNF100, BIN2, TMEM203, UQCRH, PILRA, MMP25, GGACT, AHR, AOAH, ATP5MC3, SCARB2, MCM6, DEFB1, DTX2, MDFIC, DNAJC15, RUBCNL, PRXL2A, ENPP4, RAD51C, IFNAR2, GPR35, PIGX, GUCY1B1, CAPG, GSTP1, OLIG2, DENND2D, CLDN23, JAML, PIAS1, MGAT1, ELF1, GCNT4, BSG, COMT, CEPT1, NEK1, CXCL1, GPR84, ING5, UBE2Z, TGOLN2, TMEM106A, YPEL4, CDK19, ADA2, AHRR, DYNC1I2, SACM1L, APBB3, RMDN1, BMP2K, ICAM1, C1orf50, TGFBR3, C1orf216, ANKRD26, CST3, TTLL12, UAP1L1, TRABD, ARRB2, STAT6, IFI27L1, NDUFAF5, TSTD1, ALDH1A1, SPTLC2, PLD1, ANP32E, PAPSS2, FOXRED1, SMPD4, DAP, ADO, DAB2, PDHB, UCHL1, SRC, PRKCB, CRADD, ACADVL, DDR1, TAF1A, RTCA, HLA-DOB, RAC1, LILRA6, PRELID3B, CENPN, AP3M2, TIMM10, SPTLC1, LMBRD2, TJP2, SERTAD3, HPS6, CCNYL1, TRMT61A, PGM2, CCDC92, OSCAR, CAMKK2, UBE2G1, ARID5A, RNF144B, KLF2, MKKS, IMPDH1, MED4, ZFP90, BMAL1, NCF4, KLF5, TMEM50A, CTNND2, PICK1, IGHMBP2, ICOSLG, RPL8, POLR1H, TBCK, GNA11, TMEM229B, ACP2, EOGT, GALC, NME1, TTYH2, COL23A1, SLAMF7, IL7R, NFE2L1, MED22, STK17B, CTSH, TFAM, TNFAIP8, FANCA, MAP7, GPR68, MMP9, NMNAT3, D2HGDH, TSEN15, GLO1, SFXN3, PAPSS1, IMPA1, VPS11, LAPTM4A, JUP, SLC25A28, GTF2H5, KCTD20, ACBD3, SLC39A8, NBN, PDLIM4, DCXR, YRDC, PRKD3, CFDP1, IRF8, STMP1, MYO15B, TRIM24, ROGDI, PHF20L1, VAMP4, SLC41A2, SIPA1L2, NDUFA9, SFMBT1, SEC11A, ZNF205, HELB, GM2A, TRIM37, NDST1, BNC2, CDA, PSMA6, HECTD1, SKIC3, LIG3, DMAP1, RPA2, TMCC2, USP3, EREG, SURF6, LILRB2, NSUN2, GPSM3, STK4, GPR183, ERCC8, TENT4A, CTSB, VPS8, TMEM9, SFT2D1, LYRM4, KIF13A, KIAA0040, RNASEH2C, XRCC5, XAF1, HIKESHI, LYN, NFRKB, SNAP23, SNX4, ARSB, DRAM1, FKRP, TMEM245, TMEM63B, RNF216, RRP12, ITGAX, MDM2, UGGT2, TLR2, CFLAR, SLC7A11, ATP5IF1, SPEN, FBXL19, RPS3, SPINK1, TRIM36, CISD1, MRPL54, CEP170B, FRA10AC1, TACSTD2, CSTA, CXCL2, B3GALT6, UQCC5, RNF26, COG6, PRR4, UBC, TBC1D9, MTRF1L, BCL7A, POFUT4, SPAG1, CD86, CD14, JMY, HLA-DRB1, FBRSL1, CMKLR1, TUBB6, PVR, POMT2, ZG16B, CEP85L, DDAH2, YBX3, METTL18, UBAC2, SNX10, STRADA, IL4I1, IL4R, NAP1L1, CAST, LGALS9, MGST2, ZNF598, CD33, EVL, ATP6V1A, PHLDA3, FTSJ3, ZBTB17, MFGE8, MRPS18C, EP300, ANXA5, PILRB, TLCD2, FADS2, CD109, ADPRM, STX3, FBXL17, PEX1, ABCC5, NDUFB1, CEP15, PHLDB1, MRPL42, NUDT14, ISG20, CASP8, SCRN2, EMP3, WDR4, RHNO1, TCF4, RNF4, CARS1, TYW2, CTNNA1, PRELID1, THAP5, ANKRA2, HCLS1, GBP5, MTHFR, USP4, TTC39C, AFF3, CCDC15, FOXJ2, FN1, ARL14EP, USP47, BKGD, SNCA, DAXX, ARHGEF19, TMEM163, CXCL16, PKIB, ANXA2, SLC25A46, TMEM120A, SSBP3, SPA17, RPS24, S100P, ARRDC3, REEP5, EBPL, TAPT1, HK2, KLHL5, TULP3, DEXI, PDCD6IP, GXYLT1, CEP43, NXN, PRPF38A, RAB28, TPP1, AP4M1, KCNK5, DNMBP, PARP15, COLEC12, HRH1, IGFLR1, ADISSP, RNF6, TCIRG1, SEMA4D, NOP10, IQGAP1, DNAAF1, CPSF1, VASH1, TMX1, GNA12, PLCB1, CISD2, PRMT2, DARS1, TRIM4, TXNDC15, HOXB2, SERPINB1, CCR5, OPTN, PRKAR1A, DNAJC8, VASP, RO60, RPL9, SRR, ZNF320, MPDU1, WWP2, ORMDL3, RHOQ, IPO5, MFN2, KIF1B, NADSYN1, PI4K2A, SLC5A3, STK25, RNASE1, PDSS1, BMPR2, LEPROTL1, ZSCAN29, YEATS4, TTC7B, POR, MPZL1, LRMDA, SRGAP2C, PNRC1, DDX11, TRRAP, PAFAH1B1, CSTB, RNASET2, EEF1AKMT2, FAM162A, SUPT20H, YIPF4, GIMAP2, IGSF6, NUP98, PTPRC, TMEM184B, TUBB2A, RPL38, KCNE1, PDGFA, DOCK4, RBMS2, CIZ1, GTF2A1, ZNF37A, SH3BP1, COMMD10, TRIP6, ATF5, RCCD1, CHCHD2, CLOCK, TNFSF15, ZNF593, OCSTAMP, SRI, FLNB, ZSCAN21, ANXA4, TMEM51, NSUN6, CEP68, PSAP, MASTL, PTAFR, CEACAM4, CAPZA1, EXOC3, UIMC1, CDKN2D, CHST11, DLL1, HMBOX1, RIMKLB, ADGRE1, USP40, WDFY1, ARL4C, ADAM17, VNN2, MELTF, DDO, CCDC106, LPCAT1, RMND1, SLC43A2, ST7L, SEMA3C, SGTB, SLC29A3, YKT6, NAP1L4, SOWAHC, YWHAG, NECTIN2, DCTN5, IRF2, KLHL12, APOBEC3A, NDUFA12, SSH2, RIN1, RDX, SLC35E4, TPD52L2, COPS6, USP22, SLC4A7, ZBTB35, TMEM255B, RACK1, PCNX4, NDUFA2, EARS2, ABO, NRP1, CPOX, SGSH, TEP1, ATP23, PLXNA1, MED19, NLN, SLC18B1, INSIG1, FAM111A, GSDME, ELOVL7, FASTKD4, CDK5RAP2, ITPR1, ADGRE2, TMPO, KLF7, TNFRSF14, RASGRP1, ATP6V1E1, SLC35D1, EIF5, NAAA, LSG1, ATRAID, ADAD2, ACSL5, TP53, FAM110B, DDX51, MBD2, PIM1, IER5, DPF2, PCSK6, MBNL1, MRPL43, SIRT1, GNPTAB, HIF1A, NDUFAF1, FKBP11, C1orf21, SPP1, UBA52, LIMK1, SNUPN, SNX1, FCHO2, USP49, ID1, RNASE6, KSR1, PGGT1B, IL27RA, FAM3D, CD52, HLA-DQB2, ICAM2, TRIM66, KLHDC10, FAM174C, ERAP2, SMPD2, BTN3A1, SIGLEC10, ZNG1B, LILRA2, TBKBP1, MVP, ASPH, DPYSL3, HEBP2, PRPF40A, TREM1, A4GALT, NEFH, SH3PXD2A, RBBP8, SNTB1, HS3ST3B1, COPA, POLR3H, PHACTR2, MTFR1, WBP2NL, PIGB, CD302, AAK1, MICB, GTF3C5, IVNS1ABP, PSMA4, DLG4, OAS3, LMAN1, SDR39U1, TMEM170B, CNDP2, CBX3, PTP4A1, PLAUR, CCT3, STEAP3, CATSPERG, GNL2, SNRPD2, CCT6A, ZWINT, AGAP3, VMO1, NCF2, CENPW, GATD3, ZNF283, KIAA1586, CYP19A1, RFTN1, MCOLN2, SATB1, PCMTD1, ITGA4, LRRC8D, IRF5, FAM222B, TSC22D2, TPSB2, CTNS, XPNPEP3, FOLR3, BBS2, MUL1, RAI14, PMF1, AGRN, USP30, GAA, RNF2, PTTG1IP, RPL28, ARF4, SLC17A5, ADAM15, FARSA, PNKP, PPP1CB, ANKH, SLC25A24, ZNF706, NFXL1, LGALS2, RPAP1, HAGH, CCNY, CRYZ, PLEK, PPA2, BAALC, SART3, ARSA, SLC67A1, DGKE, YIPF1, ADORA2B, RAB27A, MS4A14, HBP1, REX1BD, HIVEP2, GSR, CFAP97, CH25H, ABHD3, ADPRHL1, WASHC4, PITRM1, RTN4, OCEL1, LIG1, DYSF, ZNF654, LRRC23, ADH5, PGM2L1, P2RY6, SNX13, DSTYK, ATOH8, NSA2, PISD, CHMP1A, P2RY2, CHAF1A, RIN3, NDUFB3, MMP7, SLC38A10, LDHA, TATDN2, COL4A2, HES4, TPMT, VOPP1, SFSWAP, FJX1, WTAP, CCT8, CLEC12A, EMB, PFDN6, PTK2B, RPS6, KIF16B, ZNF117, MEF2A, FOXK2, GSTM3, COA1, PRKD2, NEK3, ADAMDEC1, PACC1, ADGRA2, WASHC2C, RIF1, PPT1, KCNC3, PARP9, ZNF641, NLRP2, MFN1, OXR1, LIAT1, LPXN, SGCB, AKAP10, CASP1, CYB5B, USP12, BTG1, EI24, TDRD9, RPS28, ABCA7, LAP3, GLB1L, HLA-B, MAF1, MX1, RPS9, VWA5A, DEF8, M6PR, HCAR3, WDFY4, FDX1, TXN2, FPGS, ARRB1, PRRC1, MTSS1, SDHC, PHTF2, MEI1, GDI2, TMEM216, PLA2G4C, CYP1B1, PPRC1, SETDB2, S100A12, RELB, AKR1B1, TMEM18, ZNF773, LILRB3, TPM4, PTGER4, PROSER2, LY6G5C, CD70, CCNL1, EMP2, CUL4A, CCNE2, TPST1, PPID, TTC3, SLFN5, PRR13, CEP164, KCNJ11, BBS5, LLGL1, RAB2A, NCAPH2, PMP22, FLYWCH1, SCAMP1, SPATA20, RRN3, SPI1, PITPNA, MAPKBP1, SBNO2, NDUFAF8, NT5DC2, XAB2, RPL36AL, YBEY, LHFPL6, OTOF, NDUFS4, USP15, MIF4GD, STARD3, WDFY3, ALDH9A1, NUCB1, LSS, WARS1, ATP8B4, NEMP2, RAB8B, LYSMD2, GOLGA7, CD2AP, LILRB4, LMF1, PPARD, PGAP6, LIMA1, TMEM209, AMZ1, CHRNE, MICA, CCAR2, IL18, HPS5, CYP27A1, NDUFV3, RNF14, CYTH3, TOR3A, POLR2J, SFMBT2, CKAP2, AP1S3, C19orf47, RNASE2, MANBA, TFDP1, NMT2, FPGT, MAP3K7CL, AKAP11, FAM120B, HMGXB3, SNIP1, CNN2, ABCA1, RNF19A, SGMS1, GLS, BASP1, ADK, NDUFS8, ACTR3, TYW3, WDR25, ZNF124, SHOX2, PMM1, CPEB4, MARCHF9, MLF2, TMEM70, MRPL51, SYT1, SRP72, NVL, SLC8A1, LRP10, JAZF1, SLC1A3, HELZ2, PFDN5, WDR48, NAV1, CWF19L1, PIAS2, GASK1B, ZNF624, CLDND1, S1PR4, SLC25A34, FAM234A, PSMB1, TSC22D1, RTF2, NIPA1, FYRD1, TRPM4, SULF2, METTL1, ZNF132, PAM, MPEG1, GJA3, BCR, SCAPER, SYVN1, SCFD1, PPP4R3A, BCAT1, COP1, GPAA1, SRGAP3, GLMP, TCP11L1, IL36RN, P4HA2, EZR, HSD17B12, SLC60A2, RBBP5, SPSB2, DDX55, GSTM4, APC, MGAM, CPSF2, DHX40, SPPL2A, KRI1, JKAMP, TBC1D23, SAP30BP, TAF11, SF3A3, LATS1, SNX21, CRIM1, ITGAV, ABCC3, EXT2, MPHOSPH6, CHURC1, DUSP3, SHTN1, FAM221A, ALOX5AP, EGR2, SMCR8, IL6R, CLEC4E, PPM1N, ZNF563, RPP14, GPR180, IFT74, MAP2K4, RPL14, HM13, FLT1, C1QC, TBCEL, ACCS, UBXN6, SLC24A4, PTGR2, PLBD1, PPIL3, TOMM34, MAU2, MYO1D, NMB, EIF2AK1, CD300C, FAM89A, PHLDA2, NDUFS5, TTC39B, LMTK1, SMAP1, CUTA, NPM3, FCER2, EXOC1, ANKRD39, MANEAL, RAB31, CYBRD1, DCBLD1, PAFAH1B2, IFT88, TMEM176A, ZMAT3, SGK1, CCR1, ESYT2, FPR3, FMNL2, WBP2, TMEM109, MSC, SRSF2, LONP1, ACOT2, OAZ2, THOC6, RAB5A, ELOC, GRAMD1A, YWHAB, RUFY1, TMEM140, HLA-A, HSDL1, ZNF550, TFIP11, CASP4, LILRA5, GPR141, SPPL3, CSF1, CD40, RALGAPA2, DIMT1, KCNK13, C12orf75, FAM89B, ZNF107, ADAP1, EEFSEC, PROK2, ABTB2, CES1, LEPR, CHCHD6, KDM1A, MMAA, ATG10, BNIP1, UST, GOLM1, SCARB1, BLTP3A, CHML, FAM20A, APOC1, KNSTRN, DDRGK1, MINK1, SERPINB8, CCDC81, VDR, C12orf57, HSD3B7, PHGDH, SIGLEC14, CREG1, RGS10, NACA, EPHB2, EFCAB13, HNRNPK, TRIM28, ANXA11, LTA, TUBB, CENPC, TAMM41, SNRNP27, UCP2, AKR1C3, PPFIBP2, UVSSA, PCYOX1L, KCTD7, ZNF600, DCAF4L1, PLEKHM2, GFRA2, ARHGDIB, NAGPA, RMP64, ABCD3, C1orf54, MYO10, RUSC1, B3GNT2, SLC16A1, CXCL12, ERRFI1, ENDOG, TPCN2, DHCR7, MAP3K11, PLEK2, TPRKB, GOLIM4, NCLN, SCPEP1, CDC25B, PNMA1, SQOR, STXBP5, CPEB2, HLA-DQB1, CEP20, IREB2, CLN8, BCL7B, PPP6R2, IAH1, EXOC8, JAG1, ARV1, CBR3, CYP27B1, STARD3NL, ANPEP, HSF2, PITHD1, CLEC4D, ST14, IL1R2, NOC2L, RAPGEF2, P2RX1, EGLN1, PEPD, CTSK, NUDT7, STON2, UBN1, PHACTR1, ADAM12, CLIP2, SEC63, MMP1, CLN5, LASP1, FFAR3, PPP1R15B, TKT, AGA, RBCK1, AGTRAP, CLEC11A, CAPZB, POGLUT1, NDUFB9, TRPC4AP, MFSD6, SRD5A1, DRC8, BANP, RPN1, WRAP73, ST3GAL4, GK5, EML3, EIF2A, PPIB, TRPM2, ETS2, LITAF, C15orf61, PPP3CC, COA3, HEG1, ASB1, MFHAS1, PNPO, C6orf120, TFCP2, RETSAT, ATF7IP, ZDHHC14, FAN1, MRPL18, NLRP3, ARL1, BORCS7, CLASP1, MICU1, HSBP1L1, SIRPB2, SRRD, DCLRE1B, GUCD1, CTDSP2, DLC1, RAB3IL1, FAM20C, CITED2, IL17RC, ZMYND15, SCN1B, MZT2A, ZNF738, FUCA1, MSH2, TSPO, SUMF1, TMED8, DGCR6L, TIFAB, EAF1, ANO5, ZNF506, KDM3B, CHCHD7, INO80C, TMEM87B, DOK3, NPM1, AXL, HCAR2, PKD2L1, PKD2, TRIM25, NDUFA6, TAPBPL, LDLRAD4, ARPC5, NTPCR, DDT, AKAP13, TFG, VCL, MRPL4, LIPA, SYMPK, APBB2, CHID1, KCTD12, SLC35F2, MYO1G, SERPINH1, SLC35E2B, ECHDC3, MSR1, DUSP16, GNB5, AGPAT4, NDE1, MED23, PIKFYVE, TSG101, SERINC2, OSTM1, SRP14, IL10RB, TMBIM6, NEDD9, ATP1B1, TMEM176B, NEU4, NRIP3, CENPP, DDR2, ACER3, ZC2HC1A, ASAH1, MRPL14, SNX11, TMBIM1, STIM2, THBS1, AMD1, PAK2, ZDHHC7, NUP43, EIF2B2, MUC20, AMPD2, GFPT1, ASF1B, CTSS, FARSB, HDDC2, MAN2A1, RTN2, SLC35A5, CD55, CRELD2, MAP2K1, GMIP, TANK, GNG2, GRB2, GGH, ZSWIM7, HTT, LPGAT1, SHROOM1, NABP1, CDC23, CFL2, TSPAN4, EXOSC6, GJB2, ZNF613, PHYH, VAV3, RAB5B, CYB5R2, CIB1, ENO1, DNAJC21, MRTFA, CCZ1B, UBAP2, KDSR, COX6B1, VCAN, CPNE1, ABITRAM, KRT10, RPL13, PTGR3, YIPF5, SNX9, AEN, SLC25A19, KCNMA1, MRPL48, TRPV2, PPP1R17, VKORC1, MAPRE1, ACVR1B, COPG2, GSTO1, SASH1, RBPJ, SPATA7, CELF1, GCC2, CREM, BAIAP2L1, FNDC3B, DDX18, PALLD, ZNF322, ATP11B, MFAP5, TNFRSF18, ALKBH3, CHPT1, C18orf32, CCDC50, NSMAF, SNX19, ISCU, WDR81, GCNT2, RNF146, BRI3, IFT57, PLCL1, DHX32, BAMBI, LILRA1, ARHGEF11, MTF1, MAF, SOD2, URB2, ARL15, LY86, BNIP3L, EVI2A, EIF3G, BAZ2B, NARF, GLTP, EIF6, IMMP2L, PNP, MFSD1, C17orf67, PCK2, METTL26, EEF1AKMT3, TMEM217, TM9SF4, BMF, H4C3, SLC36A1, PLXND1, LILRB1, TDRD3, JAKMIP2, POLE4, NUCB2, POLR3D, PROCR, SPOPL, LCP1, AP3B1, RETREG3, MRPL21, TET2, IGFBP2, ANGPTL6, AIF1, COX17, LRRC8B, GATC, ZNF639, ZFYVE28, SH3GLB1, AIMP2, ICMT, TNS3, TMEM116, SRGAP1, CEBPA, MYO5A, ASXL1, DHRS7, VDAC2, MRPS7, AFG2B, CEACAM21, ZNF516, UBE2I, CNIH4, ADAM8, VIM, NFKB2, ETFDH, GSTO2, C1QA, WDR6, SOS1, SPRING1, RAB3IP, MEX3C, HEXD, PID1, GFOD1, ARHGAP21, APEH, ZNF155, SLC35F5, INPP5D, MAP3K2, UBE3B, TMEM37, DDX60L, ZNF83, PDGFB, FEZ2, FBXO28, NEMP1, DRAM2, LYSMD1, SLC1A5, PGD, MT2A, TNFAIP6, GSDMA, EFTUD2, CCDC32, C3AR1, VPS35, TSPAN3, MOCS2, SDS, LYRM2, CFD, PRRC2C, RGS12, OSGEP, EPAS1, BLOC1S2, SERPINE2, CCDC77, TNC, EIF2B3, STAT4, DOCK7, SLC25A13, HIP1, CARD16, NFE2L3, NR2C1, PHACTR4, KIAA0930, WDR91, VDAC1, PIGP, CALHM6, PPHLN1, RNFT1, ST3GAL1, SRGN, RDH13, RNF167, GPN3, TRIP4, EIF4ENIF1, CD84, HSPA4, MRS2, FXYD5, ZNF518B, XRRA1, S100B, BTBD7, TNNT1, HLA-DRB5, GSPT1, FBXO21, SND1, MARK3, TCN2, HLA-DQA2, CD82, ABCC1, CD9, DCSTAMP, PDCD1, DPY19L1, HECA, STAU1, TPGS2, GLRX, TNFRSF10A, OPN3, APBB1IP, SGPP2, TIFA, PSMB9, PMEPA1, THAP4, SLAMF9, SOCS1, ARL5B, MYDGF, MOB4, E2F3, CHMP1B, CYBA, HLA-DQA1, MRPL32, NFAM1, DTX4, HMGN1, SSTR2, CHD1L, AHI1, TRIM27, ADAMTS2, ADGRL1, LRFN4, PTP4A2, ZNF586, EIF2B1, ULK4, KDM8, ITPA, SUCO, SPTBN5, VARS2, FBXO4, GFM1, DBNL, SSU72, CDC42EP1, RNMT, NDUFC2, GPAT4, PDPN, MTMR10, RPF2, ZBTB38, METTL13, DDX17, PDK1, ALG11, SNRPD1, AMDHD1, VPS37C, MED28, CCDC25, SERPINE1, ENTR1, CEP63, SERPINB6, SLC12A7, DCPS, CCT5, GOSR1, PHF2, TGS1, AP4E1, CTBS, NPEPL1, CASP7, IFITM2, ANKRD28, AP3S2, RASA3, TNKS2, HPS1, RCSD1, RFX1, BAK1, BTBD19, BZW1, MRPS6, SEMA4B, CD83, MEFV, BIN1, MACROH2A1, USO1, ABRACL, FZD1, CDC42EP3, SVBP, APOL2, YPEL3, B3GALNT2, ZNF611, TBC1D14, B4GALT7, BET1, CCND1, EIF3A, SIRAL2, PICALM, MAPK3, SLC25A37, ITGB5, PPTC7, CCT4, DEF6, ZNF197, CACUL1, ETV3L, GRK4, RSRC1, ATIC, MAP3K4, IRF1, FLRT2, DR1, PNKD, PSMD2, MILR1, SRA1, MED24, SUMF2, TBCA, ZNF493, CPM, PLEKHO2, CYB5A, PTGIR, THEMIS2, VEGFA, DENND3, ERO1B, SHISA5, IFNGR1, CCR2, NBAS, PPP2R3C, MRPL44, WNK1, ITM2B, TMTC1, EXOC3L4, EMILIN2, VSIR, FAM177A1, CBR1, ARRDC4, ATP6V0A1, DGKQ, SETD2, RPS27L, ITGAM, SLC12A8, CD151, EIF3I, ANKRD1, MTHFS, CCDC57, LEPROT, SPAG7, COX15, UFSP2, GNPDA1, VPS36, FFAR2, HEATR3, P4HA1, DICER1, PYCR3, ZP3, PIGN, BARD1, HRAS, IQSEC1, CHI3L1, PPM1F, C1orf122, RMI2, TMT1B, STOML1, TOMM22, GLIPR1, MAP4K4, TCF7L2, ANKDD1A, BRAP, STARD5, MYOF, SH3BP2, THAP3, APIP, BTN3A2, CCZ1, TOP3A, BCL2, MYEOV, PRMT6, DCPH1, MEAF6, PADI2, TENT4B, COX7A2L, DPYD, MARCO, LHPP, IRF4, NKX3-1, MBD6, POLR2L, SMIM7, ATP9B, GGPS1, DCAF13, MCM7, TRIM13, PLEKHF2, FBN2, LY6K, AKAP1, ACTA2, GGT1, PPP2R1B, CYBC1, ARHGEF40, CCDC69, ATP5MK, ABI1, C6orf62, SPATC1, RHOA, CARD9, MAS1, ETV3, ERP44, EAF2, INPP1, SIRT7, FKBP9, ARHGAP25, ZNF880, ACTR5, ICAM3, FPR1, LLGL2, SMDT1, TSC22D4, TRIP11, TYMP, PEX7, NQO2, MRPS10, ECE1, ORMDL1, SMIM26, NHERF1, GATAD2B, SLC9D1, ATP8B2, H6PD, TMEM263, SMIM19, PTGES3, TAP2, TFPI, CEP192, HDAC9, MCMBP, ITGA7, DPH3, CAT, TMEM181, TULP4, SLC12A2, NUDT2, MGMT, SLC11A1, PHF7, NAGK, GTPBP4, TMEM220, GARRE1, SLC47A1, ARPC3, ELP3, UPP1, ABT1, ARAP2, SLC44A2, DSTN, ARHGAP9, CHST13, PSMD13, IL36G, C1QB, GSKIP, MS4A7, MT1HL1, ADD3, CHSY1, NOP56, CCM2L, CBX6, TMEM45B, MCM3AP, CDKN2AIP, CLEC19A, NUDT12, HDHD2, TBC1D12, CASP3, H2AZ1, EIF5A, VMA12, CHCHD5, FCER1G, SLAMF8, NPEPPS, MTRR, ADIPOR1, CHST15, TRIOBP, MAP3K8, SRD5A3, SURF1, NOMO1, SMARCD2, ST18, CALM3, ZNF468, PSD4, BUD13, ZZZ3, DBI, PARP8, EEF1B2, DNPH1, SLC35A4, MRPL28, GPATCH2L, GRIN2D, PNPLA1, NCBP2, FHAD1, LAT2, NPHP3, CLYBL, PNPLA8, SLC25A11, TP53I13, TUBA1B, CMTR2, BCKDK, LPAR2, SCOC, EBLN2, FCGRT, RRM1, ABTB3, HLA-F, LYZ, HAUS5, CD59, ARFGAP3, FRMD4B, IMMT, SNF8, ERAP1, RNPEP, NAXE, RINT1, AAMDC, LFNG, SRBD1, AMIGO2, UBE2L3, POLR3K, WDSUB1, CCDC66, PRKAA1, IL1RN, TMEM80, CAP1, MTPAP, ALDH16A1, DIP2A, NDUFB10, TAS2R14, PRNP, MYH9, SMARCAD1, SERPINB9, HINFP, MB21D2, CNNM4, UNC5B, STEAP4, SPSB1, LAPTM5, ANAPC13, PPWD1, PIK3R1, LIMK2, MLXIP, CCRL2, WAC, ZNF420, SMCO4, UNC50, APOE, GAK, CSNK2B, GPR27, DUSP18, NRBP1, ANKLE2, TMED5, RWDD4, PTGR1, HSPB1, RPH3AL, ADAM28, HS3ST1, ZC3H12D, PPM1M, SLC15A4, TRAM1, PPP1R15A, GBP7, TRMT112, SIRPA, CLHC1, PFDN2, CD80, FCGR2C, COPS5, PON2, SLC39A1, ZNF432, FBXL15, BLVRA, NOPCHAP1, POLR1F, CTSC, CTHRC1, TUBGCP2, RNF187, LGMN, LAIR1, ISOC1, ELP5, SPG21, TFPI2, VPS9D1, CMPK1, MALT1, NAPRT, SMARCB1, CCDC7, PRLR, MKRN2, ZNF366, MCTP1, IMP3, YIPF3, LTBR, SERPINA1, PFKP, TM6SF1, CORIN, SH3PXD2B, PRKAG2, ZNF329, B4GALT5, PAG1, SACK1G, RPS6KB2, GBP3, PARK7, LAMP3, LRRC32, LST1, RPS16, XRCC1, PRPSAP2, RAB20, CTSD, TM4SF19, U2AF1, TNS2, SIRPB1, ATF4, LXN, HPN, ALDH3A2, TTC32, NCSTN, ZCRB1, SERPINB2, CLEC2D, TTC13, TNFSF12, GPX4, SLC1A2, PPP3R1, CA2, SYNPO2, RETREG1, OAT, ACOD1, ZFP1, SLC31A1, TXNL1, G0S2, PCYT1A, GAL, NIPSNAP2, ABCF1, SRSF12, PYGL, GPX1, CCNB1, NDN, TTC9C, WDR45B, NDUFB8, GANAB, GP1BA, NSL1, AMFR, TIAM1, TBC1D8, TRPM7, ST3GAL6, GPR42, RBM23, C14orf119, TWF2, CCNB1IP1, SMG9, TREML4, GYPC, LRRC25, ARL8B, GORAB, QDPR, TMBIM4, RPS23, CTNNAL1, NECAP1, P2RY11, ADSS2, NMI, MBTPS1, CCNT2, TANC2, C2CD4B, ZBED5, HECW2, APPL2, TRAF1, NDUFA10, TMEM127, HEBP1, MMP24OS, OGDH, LIPT1, UBE2E2, ODC1, TOM1L2, NME4, GGTA1, ENGASE, ZFYVE16, TPM1, CYP4V2, PLEKHG3, ELP2, POMZP3, ZC3H18, AKR1C1, OTUD1, PLTP, AZI2, PHC1, CSF3, MRPS14, SPRYD4, TDRKH, POLR2E, STYXL1, KLHL6, CD209, N4BP2L1, PDCD5, RARRES1, LRRC3, F13A1, ZNF429, CEP19, RNF13, FAM3C, TFEB, MRPL41, VPS4B, DHRS1, STX4, COA6, WDHD1, BTN2A2, CYB5R3, TSPAN33, BTN2A1, ADM, CLINT1, BRK1, RBM25, LRPPRC, PLEKHA2, GIGYF2, AASDHPPT, TMEM128, MED13, EPHB1, GINM1, RABEPK, NT5C3B, EVI5, ZNF772, AKIRIN1, WDR18, ETFRF1, HLA-G, SIDT2, LRRK2, ITGA6, C4orf33, DTNB, MGST3, TRAPPC4, PRRC2A, NELFCD, MSH6, EXOSC9, VNN1, HSPA1A, RPS26, LCLAT1, NPLOC4, ENPP2, KLHL20, CAB39L, GPR157, LHFPL2, SPATS2L, AP2S1, RAB29, FEM1B
Column: 41467_2023_38994_MOESM5_ESM.xlsx-Sa_3h-hgnc_symbol
Caption: We identified **2**  Supplementary Data 2

Paper: PMC10241821 (part 3 of 3)
